Source: Rummagene, which extracts columns of genes from supplementary tables. Genes are given as human symbols even where the study used another organism, and not in the table's order.

Genes (21): POMC, TH, MC4R, NPY, NPY2R, CARTPT, AGRP, NPR3, HTR1B, HTR2C, PYY, UBL5, MC3R, DRD4, HTR2A, MC5R, GHRL, NR3C1, MCHR1, DRD2, IDE
Column: dmso-3-349.nxml--Central_neuronal_signaling_pathway
Caption: amplification and restriction enzyme digestion technique. SNPs of possible importance in obesity were tabulated (**Table 1**)  Candidate genes and single nucleotide polymorphisms associated with obesity according to biological pathwaysARCCKARCRHR1CYP11B2CYP19A1–ESR2GHRHRMAOAMAOBMED12NROB2NCOA3PGRSGKSLC6A3SLC6A14VDR

Genes (25): ADIPOQ, INSIG2, APOA4, RUNX1T1, PON1, APOB, ACSM3, LPL, APOE, LIPC, APOD, PPARG, LDLR, PPARA, APOA2, SORBS1, APOA1, PLIN1, SCARB1, FOXC2, SREBF1, LIPE, LMNA, PPARD, GNB3
Column: dmso-3-349.nxml--Adipogenesis

Genes (19): FABP2, CAPN10, ENPP1, ADRB3, HSPA1B, PTPN1, ADRB2, GAD2, UCP3, UCP1, FASN, ADRA2B, FABP1, ATP1A2, FABP4, TUB, UCP2, ACP1, GYS1
Column: dmso-3-349.nxml--Energy_metabolism_and_thermogenesis

Genes (14): RETN, IRS2, IRS1, HNF1A, LEP, LEPR, IDE, INS, ABCC8, BTC, GCGR, TBC1D1, PTPRF, IGF2
Column: dmso-3-349.nxml--Leptin-insulin_signaling_pathway

Genes (5): LTA, IL6R, IL6, IL10, SERPINE1
Column: dmso-3-349.nxml--Inflammatory_cytokines

Genes (16): SLC6A3, GHRHR, SGK1, CYP19A1, NCOA3, CRHR1, CYP11B2, VDR, CCKAR, SLC6A14, MAOA, PGR, AR, ESR2, MED12, MAOB
Column: dmso-3-349.nxml--Hormone_signaling_pathway

Paper: PMC3047964
